Paper: PMC10492027
Gene lists read by software from the paper's tables and supplementary files (Rummagene). Names were converted to human gene symbols, whatever the organism studied; row order is not kept.

Column: mmc1.pdf-3-Stain; mmc2.pdf-71-Stain
Genes (5): CD4, CD44, CXCR5, PTPRC, SELL
